Gene lists read by software from the paper's tables and supplementary files (Rummagene). Names were converted to human gene symbols, whatever the organism studied; row order is not kept.

Genes (20): SLC7A11 NFS1 SLC3A2 GCLC HMOX1 SQSTM1 GCLM ALOX5 TFRC NFE2L2 ALOX12 NCOA4 GPX4 ALOX15 ACSL4 AIFM2 GSS GSR FTH1 ALOX15B
Column: 41420_2022_1013_MOESM2_ESM.docx-0-Unnamed_0
Caption: found that anti-ferroptotic genes such as GCLM, GCLC, GSR, and GPX4 were increased (Table **S2**)  TABLE S2

Paper: PMC9010439
